Paper: PMC6021240 (part 1 of 4)
Gene lists read by software from the paper's tables and supplementary files (Rummagene). Names were converted to human gene symbols, whatever the organism studied; row order is not kept.

Column: oncotarget-09-27605-s009.xlsx-Sheet1-FABP4
Caption: relevant biological processes such as the epithelial-to-mesenchymal transition and angiogenesis (Supplementary Tables 8 and **9**)
Genes (62): AACS ABCD3 ABI2 ABL1 ACAA1 ACSS1 ACTA1 ACTB ACTN1 ADAM17 ADCY1 AGRN AIFM1 AKR1B1 AKT1 ALAS2 ALCAM ALDH6A1 AMT ANGPTL4 ANPEP APAF1 ARAF ARCN1 ARHGEF2 ATF4 AURKA B2M B4GALT1 BMP2 C2 CASP3 CDH16 CDKN1A COL3A1 CXCL10 CYP1A1 FABP4 FADS1 FDPS GSR ICAM1 IL4R JAG1 KLK3 MAPK8 MX1 MYC MYL9 NDUFS3 NXF1 PCNA PGK1 POLR2H PTPRC SCP2 SHH SLC19A1 SOCS2 TGFBR1 TJP1 VCAN

Column: oncotarget-09-27605-s009.xlsx-Sheet1-ADIPOQ
Caption: relevant biological processes such as the epithelial-to-mesenchymal transition and angiogenesis (Supplementary Tables 8 and **9**)
Genes (64): ABAT ABCD3 ABLIM1 ACAA2 ACOT8 ACSS2 ACTB ACTG1 ADCY2 ADM AKR1B10 AKT1 AKT2 ANAPC1 APH1A ASNS ATM BID BMP4 BRCA2 BTG2 C1S CADM1 CALR CASP9 CCL2 CCNA2 CD14 CD36 CDIPT CISH CLASP1 CLDN7 COL5A2 CTNNB1 CYP51A1 DDIT4 FAH HERPUD1 IL12B IL6ST ISG15 ITGA2 KLK2 MN1 MRTO4 NFIB NOTCH3 PIK3R3 POLR2A POSTN PPOX PRDX2 PSMD8 PTCH1 RGS4 RHCG SLC6A8 SMAD7 SPTBN2 TMED10 TNFAIP2 TNNI2 UQCRB

Column: oncotarget-09-27605-s009.xlsx-Sheet1-PPARG
Caption: relevant biological processes such as the epithelial-to-mesenchymal transition and angiogenesis (Supplementary Tables 8 and **9**)
Genes (62): ABLIM2 ACADL ACADS ACOX1 ACSL3 ACTG1 ACTN1 ACTN3 ADCY3 ADH1A AKT2 AKT3 ALDOA AMPH ANAPC10 ATR BAK1 BMP5 BRAF CA1 CADM3 CALR CANX CCL2 CCL5 CCP110 CD19 CD44 CFB CIRSR COL5A1 COPB2 DCXR DFFA FECH FGFR3 FSTL1 GRB2 IDI1 IMPA1 JAG2 KIF11 MAL MDM2 MYL1 NDUFS2 NOTCH2 NRCAM OAS1 PARN PDK1 PIM1 POLR2G PSMD7 SLC27A2 SPRY2 STAT1 TGFB1 TGFBR3 TMEM97 TOP2A TXNRD1

Column: oncotarget-09-27605-s009.xlsx-Sheet1-LIPE
Caption: relevant biological processes such as the epithelial-to-mesenchymal transition and angiogenesis (Supplementary Tables 8 and **9**)
Genes (68): ABLIM3 ACADM ACAT1 ACSL1 ACTN1 ACTN2 ADCY4 ADGRB1 ADH1B ADORA2B AKT3 ALDOB ANAPC11 APC APH1A ARRB1 BAD BCL2L1 BMP6 C1R CA12 CASP3 CASP7 CASP8 CCNB2 CCNG1 CD1A CD2 CD4 CD47 CDC5L CENPE CLDN19 CREBBP CYP1A2 EXOSC4 FBN1 FDFT1 FGA FPR1 HBEGF HK2 HMBS HSD3B7 IFIT3 IL12A IL1R1 IL2RA IL33R IMPA2 KIF23 LRPAP1 LYPD3 NFKBIB NOS1 NOTCH1 NRP1 PIAS1 POLR2E PTX3 RAB14 RRP9 SDHA SET SMURF2 SOD1 TFPI TNNC1

Column: oncotarget-09-27605-s009.xlsx-Sheet1-DGAT1
Caption: relevant biological processes such as the epithelial-to-mesenchymal transition and angiogenesis (Supplementary Tables 8 and **9**)
Genes (68): ACAT2 ACOT8 ACTN2 ACTN3 ADCY5 ADCY7 ADH1C ALDOC ALS2 ANAPC13 APAF1 APC2 ARHGEF12 ARRB2 ATP7A BAX BMP7 CA13 CAMKK2 CASP9 CBL CCL20 CCL3 CD1B CD22 CD244 CD3E CD74 CENPA CFLAR CHAD CKS2 COL1A1 CSF2RB CTBP1 DHCR7 DLG1 DLL1 ECH1 FAS GBE1 GCLC GSTA3 GYPB HES1 HSD17B4 HSP90B1 HSPA2 ICAM1 IFI44 INPP1 MAP2K6 MMP16 PDE6B PES1 PGK1 PKHD1 POLR2J RBP4 SCG2 SERPINB2 SERPINE1 SMURF1 SNRPA1 STC1 TNFRSF4 TNNC2 UQCRC1

Column: oncotarget-09-27605-s009.xlsx-Sheet1-LPL
Caption: relevant biological processes such as the epithelial-to-mesenchymal transition and angiogenesis (Supplementary Tables 8 and **9**)
Genes (68): ABCC1 ACOX1 ACSM1 ACTN3 ACTN4 ADCY6 ADCY8 ADH4 AK4 AKR1D1 ALAD AMOT ANAPC2 APPL1 ARF6 ATF2 ATM ATP6V0A4 AXIN2 BBC3 BIRC3 BIRC5 BMP8A BMPR2 CA14 CAT CBLB CCL4 CCND1 CD1C CD226 CD247 CD3D CD8A CDC42 CDC45 COL11A1 COPB1 CTBP2 CYP2J2 DCLRE1B ECI2 FBP1 FN1 HSD11B1 IFI35 IL1A INPP4A LPL MAPK9 MMP14 MYH3 NDUFA9 NKX3-1 POLR2F POLR2H RAN RELA SIDT1 SLC7A5 SOCS1 SOCS3 SQLE TAGLN TFB2M TJP1 TOB1 XBP1

Column: oncotarget-09-27605-s009.xlsx-Sheet1-CPT2
Caption: relevant biological processes such as the epithelial-to-mesenchymal transition and angiogenesis (Supplementary Tables 8 and **9**)
Genes (65): ABCD2 ACSL1 ACSM2A ACTN4 ADCY7 ADCY9 ADH5 AKT1 ALAS1 ANAPC4 ARAF ATF4 BAD BID BMP8B CA2 CBLC CCL5 CD1D CD274 CD28 CD48 CD8B CDC20 CDK5 COL11A2 COL17A1 COL6A3 CTSC CXCL8 CYP27A1 DHFR DLL1 DNMT1 EHHADH ETV4 EXOSC5 EXOSC9 FBP2 FZD1 GADD45A GPX4 HMGCS1 INPP4B IRF7 LAMP2 MAP2K5 MYL11 MYO9B NDUFS4 NTF3 PFKL PMAIP1 POLR2C PSEN2 RHD SERPING1 SKIL SRSF2 STAT3 TMEM8B TMPRSS2 TNFRSF9 UNC5C VEGFA

Column: oncotarget-09-27605-s009.xlsx-Sheet1-CD36
Caption: relevant biological processes such as the epithelial-to-mesenchymal transition and angiogenesis (Supplementary Tables 8 and **9**)
Genes (68): ACSL3 ACSM3 ADCY8 ADGRG1 ADH1C ADH6 ADORA2A AGGF1 AKAP12 AKT2 ALDH3A2 ANAPC5 APC APPBP2 AXIN1 BAX BDNF BTRC CA3 CASP3 CASP8 CCL7 CCND1 CD14 CD1E CD276 CFL1 CHP2 CIITA COL1A1 CTSL DDIT3 DLL3 DONSON EGFR FPGT FZD1 G3BP1 GLRX GSTK1 GYPA HSPA5 INPP5A IPO4 IRF1 LYN MAPK1 MPO MYH9 NDUFS1 NECTIN1 NSDHL OSMR PEX1 PF4 PHLDA3 PLK1 POLR2K PSEN2 RSAD2 SCN10A SERPINE1 SHROOM2 SKI TNNT3 TUBA4A VEGFC XBP1

Column: oncotarget-09-27605-s009.xlsx-Sheet1-GPAM
Caption: relevant biological processes such as the epithelial-to-mesenchymal transition and angiogenesis (Supplementary Tables 8 and **9**)
Genes (68): ACSM4 ACVR1 ADCY9 ADH7 ADORA2B AKT3 ALDOA ANAPC7 APC2 ATF3 AXIN2 BCL2 BRAF C4BPB CA4 CASP8 CCL22 CCND2 CD2 CD28 CD40 CENPN CFL2 CHP2 CLDN9 COL1A2 CREB1 CSNK1A1 CYP8B1 DLL4 DUSP6 EED F5 FCSK FZD7 GTF2H3 HCLS1 HEY1 HRAS HSD17B4 IFI44L IGF2R IL2RG INPP5B JUN LSS MEST MIX23 NDUFA2 NDUFAF4 NOTCH4 OLR1 PKD1 PLCB4 PLCG1 PRDX1 RRAGD SELENBP1 SLC1A5 SRPX STARD7 TAP1 TAS2R4 THBD TNNT2 TTK TUBGCP3 UGDH

Column: oncotarget-09-27605-s009.xlsx-Sheet1-ADIPOR2
Caption: relevant biological processes such as the epithelial-to-mesenchymal transition and angiogenesis (Supplementary Tables 8 and **9**)
Genes (67): ACSM5 ADRA1A ADRB1 AKR1A1 AMOTL1 ARAF ASL ATM BAD BCL2L1 BCL2L11 BLVRB BMPR1B CA5A CACNA1A CASP9 CASQ2 CCND3 CCNE1 CD22 CD34 CD80 CDH3 CDKN2B CKAP5 COL2A1 COL4A1 COPE CPT2 CSF2 CSNK1A1L CTSB CXCL11 CXCL6 DTNB DTX1 ENO2 EXOSC1 FGFR1 GABBR2 GINS1 GLI1 GMDS HK2 HSPB1 IFITM1 IFNGR1 IL18 INPP5E LEF1 M6PR MDGA1 MET MLYCD MMP13 MVD NDUFS8 NOC4L NPM1 PMEPA1 PNPLA8 POLR2D PRC1 PRDX6 SCG5 SMG6 TRIB3

Column: oncotarget-09-27605-s009.xlsx-Sheet1-ACAA2
Caption: relevant biological processes such as the epithelial-to-mesenchymal transition and angiogenesis (Supplementary Tables 8 and **9**)
Genes (69): ACTC1 ADRA1B AKR1B10 ALDH1A3 ALDOB ARHGAP35 ASH1L ATR AXIN1 BAX BID BUB3 CA5B CACNA1B CCNB1 CCR7 CD33 CD4 CD86 CDK1 CHP2 CISH COL3A1 COL4A2 CRTAM CSNK1D CTNND1 CTSL CYP4A11 DLL1 DTX2 EPHX1 ERCC3 ETV5 EXOSC5 F7 FAS GCLM GINS4 GMPPA GSK3B GYPE HTR1D IFI27 IL6 INPP5J IRS1 ITGA2 JMJD7-PLA2G4B LDLR MAF MCL1 MYC NCOR2 NDC80 NQO1 PEX11A PHLDA1 PHYH PPT1 RACGAP1 SDHB SFN TFRC THY1 TMEM8B TNFRSF21 TNNC2 TYK2

Column: oncotarget-09-27605-s009.xlsx-Sheet1-ETFB
Caption: relevant biological processes such as the epithelial-to-mesenchymal transition and angiogenesis (Supplementary Tables 8 and **9**)
Genes (67): ACE ADRA1D ALAS1 ALDH1B1 AP3S1 ARHGEF1 ASNS BCL2 BIRC2 BUB1 CA6 CACNA1C CASK CCNB2 CCND2 CD34 CD40 CDH1 CHRNA1 CHUK CLCF1 COL4A1 CSNK1D CSNK1E CTSS CXCL12 CXCL2 DDB2 DDIT3 DECR1 DTX3 EDN1 EIF3D FADS1 FASLG FZD5 GMPPB GRPEL1 GYPC H2AZ1 IFNG IL13RA1 IL1B IL2RB INPP5K IRF9 ITGB2 KDR KIF11 MAP2K3 MAST3 MYOM1 NKD1 NNT PGM1 PREX1 PTPRM RETSAT SERPINE1 SLC27A5 SLIT1 SRM THY1 TM7SF2 TXN VCAN ZMAT3

Column: oncotarget-09-27605-s009.xlsx-Sheet1-ACOX1
Caption: relevant biological processes such as the epithelial-to-mesenchymal transition and angiogenesis (Supplementary Tables 8 and **9**)
Genes (67): ADRB1 AKT2 AKT3 ALDH2 ALDOC ARFGAP1 ARHGEF12 ARHGEF3 ATP5PO BET1 BIRC3 BIRC5 BUB1B CA7 CACNA1D CCNB3 CD36 CD3G CD40 CD40LG CD83 CDC42 CDK6 CDKN1A CNTF COL4A2 COL5A2 CSNK1G1 CTLA4 CTSK CXCR4 CYP7B1 DDB2 DRD1 DTX3L ECH1 EPB42 FCER1G GSTM4 HK1 HLA-A ICAM1 IGFBP3 INPPL1 JUNB KRAS LGMN LIG1 LIMA1 MAML2 MYL4 NEK7 NUSAP1 OASL PA2G4 PCSK9 POLR1C SLC27A2 SLC6A3 SOD2 SPINK2 SPTAN1 TLR2 TMEM97 WNT5B XPO1 ZBTB10

Column: oncotarget-09-27605-s009.xlsx-Sheet1-ACADM
Caption: relevant biological processes such as the epithelial-to-mesenchymal transition and angiogenesis (Supplementary Tables 8 and **9**)
Genes (69): ADRB2 ALDH3A1 ALDH3A2 ARHGEF4 ATP5MC3 BRAF BUB3 CA8 CACNA1E CAPN1 CCND1 CD37 CD58 CD86 CDK4 CKS2 CLCN3 CLDN8 CNTFR COL4A4 CSNK1G2 CUL1 CXCL10 CXCL3 CXCL9 CYP27A1 CYP2C18 DCC DIABLO DRD2 DTX4 EBP ECI1 EI24 EIF2AK2 EPHB4 FBL FCGR3A FEN1 GNL3 HEY2 HK2 HLA-B HMGCR IFNGR2 IFRD1 IPMK ITGAV KIF22 MAD2L1 MAP2K1 MYBPH NDRG1 NFIL3 NOTCH1 NUMA1 OR7E24 PEX13 PLG PPBP PRDX4 RAC1 SIPA1L1 SLC4A1 SMAD1 TGFBI VCL WFS1 XPC

Column: oncotarget-09-27605-s009.xlsx-Sheet1-HADH
Caption: relevant biological processes such as the epithelial-to-mesenchymal transition and angiogenesis (Supplementary Tables 8 and **9**)
Genes (69): ADRB3 ALDH3A2 ALDH5A1 AMPD3 AP2S1 ARHGEF6 ARRB2 BAX C1QA CA9 CACNA1F CAPN2 CASP3 CCNA1 CCND2 CD38 CD6 CD83 CGN COL4A6 CORO2B CREBBP CSNK1G3 CXCL11 DCBLD2 DPYSL2 DVL1 EGF EIF4A1 ELOVL5 FCGR3B G0S2 HK3 HLA-C IFIT2 IL10 IL10RB IL1B IL6 IPPK JAG1 KIF2C MAP2K2 MCM2 MYH7 NDUFS7 NOLC1 NR1D2 NRP2 PCNA PERP PEX14 PEX26 PLOD2 PSENEN PTS RGS2 RHCE RIPK1 SCD SELENOS SERPINA5 SHROOM2 SMAD6 SPARC SPCS3 SPTBN1 SRPRB TGM1

Column: oncotarget-09-27605-s009.xlsx-Sheet1-IDH1
Caption: relevant biological processes such as the epithelial-to-mesenchymal transition and angiogenesis (Supplementary Tables 8 and **9**)
Genes (69): AGTR1 AGXT AKT1S1 ALDH3B1 ALDH7A1 ARHGEF7 ATP5F1A ATRN BIK CACNA1G CANX CASP1 CASP10 CASP9 CCNA2 CCND3 CD3D CD80 CLDN1 CLTC COL5A1 CPS1 CRLF2 CXCL10 CXCL9 CYB5A DDIT4 DHH DNAJB9 DPYSL5 DVL2 EGFR FABP1 FYN GABRA3 GHRL HK2 HLA-DMA IKZF2 IL1B IL6 INSIG1 ISYNA1 JUNB KCNJ8 KHK KIF2C LUM MAML1 MAPK1 MCM4 MKI67 MYH8 MYO1A NECTIN3 NFKB1 PCDHB1 PDLIM1 PMVK POLR2I PPP1R15A RHAG SCP2 TLE3 TSPAN8 TUBA4A UBE2N WDR43 WNT5A

Column: oncotarget-09-27605-s009.xlsx-Sheet1-SORBS1
Caption: relevant biological processes such as the epithelial-to-mesenchymal transition and angiogenesis (Supplementary Tables 8 and **9**)
Genes (69): ACOX2 ACTN2 ACTR2 ALDH3B2 ALDH9A1 ANGPTL4 ANXA2 AP2M1 APP ARPC1A ATF3 ATP2A1 AURKB BCL10 CACNA1H CASP3 CCNB1 CCND1 CCNE1 CD3E CD86 CLDN10 COL5A2 CSF2 CTH CTSV CUL1 DVL3 EFNA1 FABP2 FADD FBXW11 GJA1 GRB2 GZMA HLA-DMB HSD3B7 IL10 IL1A IL1R2 INHBB IRF8 ITPK1 KAT2A KIF5B LAMC1 LYN MAPK11 MCM5 MPI MVK NAP1L1 NDUFV1 NECTIN2 NFKBIA NGLY1 PEX7 PSAT1 RABEPK RELB SUPT4H1 TAL1 TAP1 TGIF1 THRB TLE1 TLR2 TSPYL2 TXNRD2

Column: oncotarget-09-27605-s009.xlsx-Sheet1-ACADS
Caption: relevant biological processes such as the epithelial-to-mesenchymal transition and angiogenesis (Supplementary Tables 8 and **9**)
Genes (67): ADAM9 ADD3 ALDH7A1 ANKZF1 ARPC1B ATP2A2 BAX BDH1 BID BIRC3 CACNA1I CASP6 CBX3 CCNB2 CCNE2 CD3G CD4 CD8A CLDN11 CLDN14 COL5A3 CORO1A COX5B CROT CSF2RA CTNNB1 DGAT1 DUSP8 EFNA2 EP300 EPHX1 FOS FURIN GAS1 GJD2 GLS GNAI1 GNPAT GZMB HADH HLA-DOA IL1R1 IL3RA ITPKA JAG1 JUNB L1CAM LAMTOR5 LOX LPL MAPK12 MCM7 MTMR1 NFYA NOP16 PNO1 POLD3 PRKAR2A RER1 SP110 TNFRSF18 TNNI1 TPX2 TTK UBE2J1 WNT2 YPEL1

Column: oncotarget-09-27605-s009.xlsx-Sheet1-UCK1
Caption: relevant biological processes such as the epithelial-to-mesenchymal transition and angiogenesis (Supplementary Tables 8 and **9**)
Genes (68): ABCD2 ALDH9A1 APC ARPC2 ATF3 ATP2A3 BDH2 CACNA1S CALM3 CALR CASP7 CCNB3 CCNG1 CCT3 CD4 CD69 CD8B CDKN1A CDKN1B CLDN14 COL3A1 COL6A1 CRYAB CSF2RB CYCS CYP39A1 DDX60 DHRS3 DTX4 EFNA3 ELK4 FASTKD4 FGF9 FLOT2 G6PD GLI1 GLS2 GNA11 GPI HCST HDAC1 HIBCH HLA-DOB IFNA1 IFNAR1 IL32 ITPKB KIF1B LAMC2 LCAT LCK LDHA MAPK13 MELK MTMR2 PLG POLR3GL PTPRC RRP12 RYR2 SC5D SESN1 SMAD3 SMC4 SPTB UQCRH WNT6 YWHAB

Column: oncotarget-09-27605-s009.xlsx-Sheet1-SCP2
Caption: relevant biological processes such as the epithelial-to-mesenchymal transition and angiogenesis (Supplementary Tables 8 and **9**)
Genes (69): ABCA3 ABCC4 ALDOA ANXA2 ARF1 ARPC3 ATP2B1 ATXN1 BUB1 C1QBP C1QC CACNA2D1 CASP3 CASP8 CCN2 CCND1 CCNG2 CD44 CD99 CEP250 CLDN15 COL6A2 CSF3 DCBLD2 DCC DDX18 ECHS1 ECM1 EFNA4 FADS2 FDXR FKBP1A GADD45A GDNF GLI2 GLUD1 GNAI1 HDAC2 HLA-A HLA-DPA1 HMGCL HRAS HTR2A ICAM1 IFNA10 KHSRP MAPK14 MINPP1 MMS22L MSRA MTHFD2 MTMR6 NCK1 NDUFA1 NKX6-1 PLAUR POLR3C PTCH1 RRM2 SAP30 SGCG SLC25A17 SLC35D1 SPP1 THY1 TNFAIP3 TNFRSF1A UBE2L6 UROD

Column: oncotarget-09-27605-s009.xlsx-Sheet1-DECR1
Caption: relevant biological processes such as the epithelial-to-mesenchymal transition and angiogenesis (Supplementary Tables 8 and **9**)
Genes (69): ADAM19 AKAP7 ALDOB ARPC4 ATP2B2 ATP5F1C C2 CACNA2D2 CAMK1D CAP2 CASP9 CCND2 CCRL2 CD5 CD82 CDH1 CENPF CLDN16 COL6A3 CSF3R CYP7A1 DDIT3 DNAJC3 EFNA5 EHHADH ELOVL5 EMILIN1 FADS2 FOS GLI3 GLUD2 GNAI2 GSS GTF2B HBQ1 HES1 HLA-B HLA-DPB1 HMGCR HRC HSD17B11 IFNA13 INHBA MAP3K7 MAPK3 MBP MIOX MTMR7 MXI1 MYD88 NAA38 NCOR2 NF1 NIP7 NRP1 OCRL PAFAH1B1 PDK1 PEX2 PIDD1 PPARD PTGS2 RASGRP1 SETBP1 TAGLN TIMP1 U2AF1 USP18 VASP

Column: oncotarget-09-27605-s009.xlsx-Sheet1-CDKN2C
Caption: relevant biological processes such as the epithelial-to-mesenchymal transition and angiogenesis (Supplementary Tables 8 and **9**)
Genes (68): ACAA1 ACVR1B ALDH1A3 ALDOC AMBN AQP9 ARPC5 ATF3 ATP2B3 ATP5F1B ATP8B1 BMPR1A CACNA2D3 CCND3 CD55 CDC42EP2 CDH15 CDK1 CDKN1B CFLAR CLDN17 COL6A6 COL7A1 CSH1 CXCL1 DCAF11 DKK4 DPP4 EFNB1 EXOSC2 FMO3 GAD1 GLUL GNAI3 GSK3B HACL1 HES5 HLA-A HLA-C HLA-DQA1 HSD17B7 ICA1 IDH1 IFNA14 ITGB1 KAT2A MAPKAPK2 NASP NOC2L OCRL OLR1 PFKFB1 PIKFYVE PLA2G4C POLR1D PRDM2 PSMB8 RACGAP1 RASA1 SAT1 SLC2A3 SRXN1 TFPI TMBIM6 TNNT1 UBE2L3 VLDLR WDR74

Column: oncotarget-09-27605-s009.xlsx-Sheet1-TALDO1
Caption: relevant biological processes such as the epithelial-to-mesenchymal transition and angiogenesis (Supplementary Tables 8 and **9**)
Genes (68): ANXA13 ARPC5L ATP2B4 BPGM BYSL CACNA2D4 CCNE1 CD59 CDH2 CDK2 CDKN2A CENPE CLDN18 COMP COX7B CSF3R CTF1 CTNNB1 DES EFNA5 EFNB2 EREG ERMAP ETS2 FOS GAD2 GNAQ HAL HAO2 HDAC2 HEYL HHIP HIPK2 HLA-DQA2 HLA-E IDH1 IER3 IFIH1 IFNA16 ITGB2 ITGB4 JAG1 JUN KIF3B KLK1 LFNG LOXL2 MAPKAPK3 ME1 MON2 NCBP2 NOP14 NQO1 NUDT21 PDGFA PFKFB2 PI4KA PIPOX SLC2A1 SSBP1 STEAP1 TARP TBK1 TNF TOGARAM1 TSPAN1 WARS1 ZYX

Column: oncotarget-09-27605-s009.xlsx-Sheet1-TST
Caption: relevant biological processes such as the epithelial-to-mesenchymal transition and angiogenesis (Supplementary Tables 8 and **9**)
Genes (67): ACTN4 ACTR3 ADAM8 AEN AKR1C3 ARFGEF2 ATF6 ATP7A AVPR1A AZGP1 BAIAP2 BATF3 BST2 C3AR1 CACNB1 CCDC88A CCNE2 CD7 CDH3 CDK4 CHP2 CLDN19 COL6A2 DAG1 DKK1 DLAT EFNB3 EIF2AK1 EP300 GNAS GSN HADH HIPK2 HLA-DQA1 HLA-DQB1 HLA-G HSD17B11 HSPD1 IFNA17 IHH ITGB3 JAG2 KIF23 KLKB1 KRAS MAFF MGLL MYOZ1 NELFE NFAT5 NUP205 OXSR1 PEX6 PFKFB3 PI4KB PTK2 RTN1 SCD SDC2 SDC4 SDHD SERPINA10 SKP1 SLC34A3 SREBF2 SRSF1 TAP1

Column: oncotarget-09-27605-s009.xlsx-Sheet1-MCCC1
Caption: relevant biological processes such as the epithelial-to-mesenchymal transition and angiogenesis (Supplementary Tables 8 and **9**)
Genes (67): ABHD2 ALOX12B APP AVPR1B BCAR1 BHLHE40 CACNB2 CCNH CD1D CD59 CD8A CDH4 CDK6 CHUK CLDN2 CLDN4 CPOX CRAT CRMP1 CYCS DLD E2F1 E2F5 EPHA1 EPO ETFB FN1 GLRX2 GNA15 GRB2 GTF2F1 HADHA HLA-DRA HRAS HYOU1 IFNA2 ITGAV KAT2A KIF15 KLF10 LEF1 LGALS3BP LRP2 MLYCD NFATC1 NFKB2 ORC6 P4HA1 PCYT2 PFKFB4 PIK3C2A PLK4 PPM1D RBX1 REG1A RYR1 SLC22A1 SLCO2A1 SLPI SMAD3 SOD1 TCF7 TCP1 TMED2 TNFSF10 UAP1 UBE2C

Column: oncotarget-09-27605-s009.xlsx-Sheet1-PGM1
Caption: relevant biological processes such as the epithelial-to-mesenchymal transition and angiogenesis (Supplementary Tables 8 and **9**)
Genes (67): ACSS2 ACTR2 ADAR B3GALT6 BCL10 BDKRB1 BIRC5 BMP2 CACNB3 CADM3 CALCB CASP6 CD80 CD8B CDC14A CDH5 CDKN1A CLDN20 CMKLR1 CR2 CSF2RB CSRP3 CXCL1 ENO1 EPHA2 EPOR ERCC5 FOXO3 GNPAT GP1BA GRM1 GSTM3 GSTO1 HBEGF HLA-DRB1 HMGCL HMOX2 ICAM1 IFNA21 JCAD KAT2B MAP2K1 MCM2 MCM6 MPP1 MYD88 MYH9 NAPG NDUFA6 NFATC2 NOP2 PCBD1 PCNA PEX11B PFKL PGLYRP1 PIK3C2B PRKACA PRKG2 PTGER2 RAB27A RRP9 SAT1 SLC7A1 TCF7L2 THBS2 WNT1

Column: oncotarget-09-27605-s009.xlsx-Sheet1-REEP5
Caption: relevant biological processes such as the epithelial-to-mesenchymal transition and angiogenesis (Supplementary Tables 8 and **9**)
Genes (67): A2M ADAM12 ARG1 ARRB1 ATF3 B4GALNT2 BDKRB2 BTG1 CACNB4 CCND3 CD9 CDC14B CDKN2A CLDN1 CLDN22 CNTROB COL16A1 CYCS DBI DENND5A EIF3B ENG ENO2 EPHA3 FES FGGY GCNT1 GH1 GLRX5 GP1BB GRM5 HLA-DRA HLA-DRB3 HMGCS1 HSD3B1 HSPB1 ICAM2 IDH1 IFNA4 IRF9 ISG20 ITGA3 ITPR2 KLF6 LFNG LIG1 LONP2 MAPK1 MCM3 MMP11 MMP15 NDUFAB1 NFATC3 NOP56 NUMB PFKM PHKA1 PIK3C2G PLK4 PPAN PRKACB PTGER4 RETSAT SQSTM1 TMX1 VAV2 VEGFA

Column: oncotarget-09-27605-s009.xlsx-Sheet1-BCL2L13
Caption: relevant biological processes such as the epithelial-to-mesenchymal transition and angiogenesis (Supplementary Tables 8 and **9**)
Genes (67): ABCA2 ADAM17 ADH4 APC ATP2A1 BIRC3 BRAF BST1 CACNG1 CDC16 CDO1 CELSR1 CHEK1 CLDN10 CLDN23 COX8A CR1 CSF2RA CXXC1 DFFA DHCR24 ENO3 EPHA4 ERCC1 FASLG GBP2 GH2 GP5 GUCY1A2 HLA-DMA HLA-DRB4 HMGCS2 IDH1 IFNA1 IFNA5 ITIH5 LAP3 LFNG LIF MAML1 MAPK10 MMP10 NF1 NF2 NFATC4 NNMT NOP56 P4HA2 PAM PFKP PIK3C3 POLE PRKACG PSMD14 PTTG1 RUNX1 S100A10 S100A4 SLC25A4 SLC2A1 SLC2A4 SPRR3 SPTLC2 SQSTM1 THY1 TSPAN5 TXNIP

Column: oncotarget-09-27605-s009.xlsx-Sheet1-SLC25A10
Caption: relevant biological processes such as the epithelial-to-mesenchymal transition and angiogenesis (Supplementary Tables 8 and **9**)
Genes (68): ACO2 ATP6V1B1 B4GALT1 BCAN BRK1 CACNA1A CACNG2 CDC20 CDK1 CHEK2 CKM CLDN11 CLDN3 CNTFR CR2 DFFB DVL2 EGR3 EPHA5 ERCC4 ETHE1 FBP1 FIS1 FMO1 GBE1 GHR GP6 GUCY1A1 HAO1 HLA-DRB5 IFNA10 IFNA6 IGFBP1 IL15 IL15RA IL2RB IRF1 L2HGDH MAML2 MAPK3 MSX1 NDUFB4 NOS3 OSBP2 PHPT1 PHTF2 PIK3CA PLAUR PPFIA4 PPM1A PRIM2 PRKCA PRKX RCL1 RIF1 RND3 RPS6KA1 SCAMP1 SLC19A2 SNRPA SORD SPOCK2 SPR SUCLG1 TLR1 TMEM158 TPM1 TSC1

Column: oncotarget-09-27605-s009.xlsx-Sheet1-ME1
Caption: relevant biological processes such as the epithelial-to-mesenchymal transition and angiogenesis (Supplementary Tables 8 and **9**)
Genes (68): ACHE ALDH9A1 ANK1 ATP5MC1 CACNA1B CACNG3 CD14 CD44 CDC23 CDC27 CDH2 CDKN2B CLDN14 CLDN4 CNOT4 CSF1 CYCS DTX2 ECH1 EDN1 ENDOD1 ENO1 EPHA6 F10 FBP2 GADD45B GP9 GPX3 GRB2 GUCY1B1 HLA-E HLA-G IER3 IFNA13 IFNA7 IRF9 KIF4A MAML3 MAPK8 MT1X NAMPT NEXN NPM1 NRAS OXCT1 PEX16 PEX6 PIK3CB PLPP3 PLSCR1 PMM1 POLD4 PPARD PTCH1 PTPN11 PWP1 RAD51AP1 RTN4RL1 SERPINH1 SH3GL2 SLC12A2 STK39 SVIL TNFAIP3 VNN1 VTN XIAP ZFP36

Column: oncotarget-09-27605-s009.xlsx-Sheet1-PHYH
Caption: relevant biological processes such as the epithelial-to-mesenchymal transition and angiogenesis (Supplementary Tables 8 and **9**)
Genes (68): ABCB4 ABCD1 AIMP2 APEX1 BCL2 CACNA1C CACNG4 CBS CDC25A CDC42 CDH1 CDH6 CLDN15 CLDN5 CNTRL CSE1L CSF1R CTSB CYC1 DCP2 DDB2 EHHADH ENDOG EPHA7 ESPL1 FAS G6PC1 HLA-DMB HLA-F HMMR HRAS IFNA1 IFNA14 IFNA8 JUN MAPK9 MAPKAP1 MFNG MMP2 MYOM2 NCOA6 NCSTN NELFB NFE2 NR3C1 NRP1 NUPR1 OPRK1 OXCT2 PDGFC PIK3CA PIK3CD PML PMM2 POR PRDM1 PSMB9 PTCH2 RAB2A RFC2 SCAF4 SHOX2 ST3GAL6 TIMP1 TP53 TPD52 UPK3B ZNF205

Column: oncotarget-09-27605-s009.xlsx-Sheet1-PIM3
Caption: relevant biological processes such as the epithelial-to-mesenchymal transition and angiogenesis (Supplementary Tables 8 and **9**)
Genes (68): ACSL1 ADAM15 AHSP ALDH9A1 APOH CACNA1D CACNG5 CDC25B CDK5R1 CDKN2D CFL1 CLDN16 CLDN6 COG2 COL11A1 CSF2 EGR3 EI24 EPHA8 EXOG FBXW11 G6PC2 GALNT3 GAMT GUSB HAX1 HDAC5 HERC6 HLA-G HSPG2 HTR2A ID1 IDI1 IFNA10 IFNA16 IFNAR1 IL18 IL7 ITGB8 MAD2L1 MLH1 MYL6B NCOA3 NCOR2 NDRG2 NDUFB6 NOTCH1 OLFM1 PDHA1 PDIA6 PFKP PIK3CB PIK3CG PLCB1 PSMG1 RAB23 RFC2 RPA2 RPGR RRP12 SERPINA1 SOD1 SORD SULF2 THY1 TUBGCP5 TXNL4A YTHDC1

Column: oncotarget-09-27605-s009.xlsx-Sheet1-YWHAG
Caption: relevant biological processes such as the epithelial-to-mesenchymal transition and angiogenesis (Supplementary Tables 8 and **9**)
Genes (67): ABCB1 ADAM10 ATP5F1E ATP6V0D1 B2M BAK1 BCL2A1 BGN CACNA1E CACNG6 CCND2 CD79B CDC25C CFL2 CLDN17 CLDN7 CSF2RA CTSO ELL EPHB1 ETS1 FADD FAS FASN GALM HADHB HNRNPR HSP90AA1 HTR2B IBSP IFNA13 IFNA17 IFNAR2 IGFBP2 IGFBP6 IL4 KIF4A LEFTY2 MGST1 MLYCD MSH2 NCSTN NEK2 PDHA2 PIK3CD PIKFYVE PPARG PPRC1 PRG2 PRODH PSMB8 PSPH PTAFR PTK2 RAF1 RPA3 RRAD SAMD9 SHH SPTA1 THBS1 TMEM259 TPI1 TPM2 UPB1 VAMP3 VLDLR

Column: oncotarget-09-27605-s009.xlsx-Sheet1-NDUFAB1
Caption: relevant biological processes such as the epithelial-to-mesenchymal transition and angiogenesis (Supplementary Tables 8 and **9**)
Genes (67): ABCC1 ABCG8 ADGRL2 ADM AHR BHLHE40 BRCA1 CACNA1F CACNG7 CAMK4 CD40LG CDC26 CDKN1C CHRM1 CLDN18 CLDN8 CMPK2 COX5A CSF3 DCXR DDX21 EBI3 ECH1 ECHS1 EPHB2 ERGIC3 FAP FAS FRAT1 GADD45A GAPDH GFUS HADH HSP90AB1 HTR2C IFNA14 IFNA2 IFNB1 ISOC1 ITGA1 JAG2 KIF22 LGALS3 LYN MAP2K3 MAP7 MAPRE1 MMP9 MSH3 MYL2 NAMPT NOTCH1 OPHN1 PDHB PIK3CG PIP4K2A PPP1R15A PREB PRF1 PSMB2 RFPL1 RYR1 SMO SUV39H1 TAF10 TCOF1 TNF

Column: oncotarget-09-27605-s009.xlsx-Sheet1-GPD2
Caption: relevant biological processes such as the epithelial-to-mesenchymal transition and angiogenesis (Supplementary Tables 8 and **9**)
Genes (65): ACADS AQP9 ATF5 BGN BNIP3L CACNA1G CACNG8 CBLB CCDC57 CD247 CDC27 CDKN1A CHRM2 CKMT2 CLDN19 CLDN9 CLTB CSF3R CSNK1E DAP DLG1 DNAJB9 DOP1A EPHB3 FAM162A FASLG FGD6 FTL GADD45B GATA3 GCK GPR19 HMMR HPRT1 HSPA1A IFITM3 IFNA16 IFNA21 IKBKB INHBE ITGA10 ITPR1 LAMB3 LDB1 LUM MCM5 MSH6 NINJ1 NOTCH2 PIK3R1 PIP4K2B PLAUR PLK4 PTGES RPTOR RRM2B SEC31A STK36 TMPO TNFRSF1B TRIM33 UQCRC2 WNT7A YWHAH ZC3H12A

Column: oncotarget-09-27605-s009.xlsx-Sheet1-ADIG
Caption: relevant biological processes such as the epithelial-to-mesenchymal transition and angiogenesis (Supplementary Tables 8 and **9**)
Genes (65): AFAP1L2 ANXA5 ATOX1 ATP2B4 BCL2L11 BHLHE40 BIN1 BNIP3L BRCA2 CA2 CACNA1H CASP3 CCND1 CDC45 CFL1 CHRM3 CLDN11 CLDN2 COX6A1 CRB3 CRLF2 CXCL6 DNTT DPYSL2 EPHB4 EPHX2 FKBP5 FOS GADD45G GOSR2 GPI HK2 HSPA1B IFNA17 IFNA4 IGFBP3 IKBKB IKBKE IL2 ISOC1 ITGA11 ITPR2 KPNA2 LTB MCM6 MYC NDRG1 NFKB1 NOTCH3 PDK4 PDP1 PIK3R2 PIP4K2C RAB31 RBPJ RTP4 SERPINH1 SLC22A4 SLC29A3 SOD2 SUFU SUPT5H UBE2T VAMP4 ZNF117

Column: oncotarget-09-27605-s009.xlsx-Sheet1-ECHS1
Caption: relevant biological processes such as the epithelial-to-mesenchymal transition and angiogenesis (Supplementary Tables 8 and **9**)
Genes (62): ABCD1 AHCY AKR1B10 ATP5F1D BCL2L1 BTG3 C4BPB CACNA1I CBX3 CD14 CDC6 CDH4 CDK4 CDKN3 CHRM4 CLDN20 CLIC2 EDN2 EPHB6 EPO FSTL1 FZD8 GTSE1 HERC3 HK1 HLA-DMA HSD17B10 HSPA1L HSPA9 IFNA2 IFNA5 IKBKG IL2RG INHBA ITGA2 ITPR3 LHX2 MYH1 NIPBL NME1 NOTCH4 NR1H4 NR4A2 PFKFB3 PIK3CA PIK3R3 PIP5K1A PLK1 PPIG RPA3 S100A10 SERP1 SPP1 STAT2 STK25 TJP1 TNFRSF1B TP53INP1 VPS4B WDR90 WNT1 YBX3

Column: oncotarget-09-27605-s009.xlsx-Sheet1-QDPR
Caption: relevant biological processes such as the epithelial-to-mesenchymal transition and angiogenesis (Supplementary Tables 8 and **9**)
Genes (62): ALDH1A1 BRS3 CACNA1S CD14 CD160 CDC25A CDC25B CDC7 CDK1 CHKA CHRM5 CLDN22 COMT COX6C CSNK2A1 EGLN2 ENO3 EPOR ETV1 F2R FBXW7 FES GABARAPL1 GPRC5C GUCY2D HK2 HMGCL HSPA2 HSPA5 IFNA21 IFNA6 IGF1 IL12A IL1A IPO5 IRS1 ITGA2B KRAS NAPA NFKBIA NFYB NUMB OSM PEX14 PEX19 PGM3 PIK3CB PIK3R5 PIP5K1B PLEK PLK1 POSTN RASA1 SAMD9L SLC20A1 SNAPC5 SNRPD1 STAT1 TP53 TRAF2 TRAK2 WNT10A

Column: oncotarget-09-27605-s009.xlsx-Sheet1-CS
Caption: relevant biological processes such as the epithelial-to-mesenchymal transition and angiogenesis (Supplementary Tables 8 and **9**)
Genes (63): ACADVL ACSL5 ADIPOR2 AOX1 ATP5PF C5 CALM1 CDC42 CDK1 CDK9 CLDN23 CLEC4A CRK CSNK2A2 EEF1B2 EGLN3 ERCC2 FCER2 FLII FYN GCLC GNAS GNGT1 GP9 GSTM2 H2AX HK3 HOMER2 HSPA4 IFNA4 IFNA7 IGFBP3 IL12B IL1B IRF4 ITGA3 LIF LPAR1 LY6E MCM3 MSX1 MYC NEK2 NFKB2 NHP2 NPC1 NRP1 NUMBL PHB1 PIK3CD PIP5K1C PLA2G10 PLK3 PTPN1 RELB SATB1 SKP2 SORBS3 SSRP1 THY1 TNFSF10 VEGFA WNT10B

Column: oncotarget-09-27605-s009.xlsx-Sheet1-ECH1
Caption: relevant biological processes such as the epithelial-to-mesenchymal transition and angiogenesis (Supplementary Tables 8 and **9**)
Genes (61): ACAT2 ALDH9A1 BNIP3L BTG1 CALM2 CCND2 CDC25B CDK2 CFB CLDN3 CLDN8 CRKL CSNK2B DCTN1 ELL2 FCGR1A FXYD1 GNAI1 H2AX HEY2 HSD17B11 HSD17B4 HSPA5 HSPD1 ID3 IFITM2 IFNA5 IFNA8 IL1B IL1R1 ITGA4 KEL LDHA LGMN MAP2K1 MCM4 NDUFB3 PIK3CG PLA2G12A PLAUR PLCB1 PSEN1 PTPN2 PTPRE RASA2 RFC3 RHBDD3 SBNO2 SLC22A12 SPP1 SRGN STX7 TIAM1 TNFSF15 TOP2A TRAF1 UBE2N WASF1 WNT11 XPC ZC2HC1C

Column: oncotarget-09-27605-s009.xlsx-Sheet1-SLC25A1
Caption: relevant biological processes such as the epithelial-to-mesenchymal transition and angiogenesis (Supplementary Tables 8 and **9**)
Genes (62): ADCY2 AK1 AMACR AVPR1A BMPR2 BTG2 C3 CA12 CA4 CAD CALM3 CASP4 CDK4 CHP2 CLDN4 CSK CTNNA1 DDAH2 DHCR24 EDAR EVL FLT3 FZD2 GNAI2 HELZ2 HEY1 HSPA6 IDH3B IFNA6 IFNAR1 IFNGR2 IL1B IL1RAP IL6 INHBA IRF5 ITGA5 JUNB LDHAL6A MAP2K2 MCM6 MDM2 NOG NR4A1 NTNG1 PGAP1 PIK3R1 PLA2G12B PLCB2 PLK4 PNP PSEN2 RANBP10 RPA2 SEC22B SLC7A5 TNC TOP2A TPM3 TSPAN7 UAP1 WNT16

Column: oncotarget-09-27605-s009.xlsx-Sheet1-ACADL
Caption: relevant biological processes such as the epithelial-to-mesenchymal transition and angiogenesis (Supplementary Tables 8 and **9**)
Genes (63): ADGRE1 ADH1C APOBEC3G ARID4B BIRC5 BMPR1A CALML3 CDC6 CDK6 CDKN1B CHUK CLDN15 CLDN5 CSF1 CTNNA2 CXCL11 CXCL8 CYFIP1 CYP46A1 DMD DUSP1 DUSP2 ELOA ELOVL5 F2 FLT3LG GLS GNAI3 HDAC11 HGFAC HSPA8 IFNA7 IFNAR2 IL3 ITGA6 ITGBL1 KCNMB1 KIF23 LDHAL6B MAP2K5 MAP3K8 MDM4 OGDH PIK3R2 PLA2G1B PLCB3 PLSCR1 PSENEN PTPA RPL18 SCUBE1 SEC24D SSR1 TFPI2 TLR3 TNFRSF12A TPI1 TRIAP1 TRIM10 TRIO VPS45 WNT2 XBP1
